Source: Rummagene, which extracts columns of genes from supplementary tables. Genes are given as human symbols even where the study used another organism, and not in the table's order.

Genes (8): TIGIT PDCD1 TOX HAVCR2 CTLA4 BCL2 TF LAG3
Column: 43018_2022_443_MOESM9_ESM.xlsx-Figure_6-Unnamed_1

Paper: PMC9701143
